Paper: PMC11947124 (part 3 of 6)
Gene lists read by software from the paper's tables and supplementary files (Rummagene). Names were converted to human gene symbols, whatever the organism studied; row order is not kept.

Column: 41419_2025_7562_MOESM1_ESM.docx-129-ENSG00000232901; 41419_2025_7562_MOESM1_ESM.docx-129-CYCSP10
Genes (27): AP3S1, BZW2, CDH1, CDH23, DBNDD1, DCST2, DISP2, FBLN2, FN3KRP, HSPA1A, LTN1, MPDU1, NEUROD2, NFASC, NUP93, PIGC, PPM1L, PPP2R2A, RFC4, SIAH1, SLC7A4, SNRK, SNRPA1, SPPL2A, TMIGD1, ZBTB25, ZNF837

Column: 41419_2025_7562_MOESM1_ESM.docx-130-ENSG00000224545; 41419_2025_7562_MOESM1_ESM.docx-130-AC008264_4
Genes (30): ADCK1, AGPAT2, C5orf22, CAND2, CBFB, CFDP1, CSF3, EIF3E, FHDC1, GPR63, HLA-DMA, ID1, ISG20, ITPRID2, KLF6, MC1R, MED12, NAGK, NKPD1, NUDT16L1, PRKCE, PUM3, SCML2, SLC41A2, SNX17, TMEM131L, TNFSF9, TRIM35, VKORC1L1, ZNF26

Column: 41419_2025_7562_MOESM1_ESM.docx-131-ENSG00000096395
Genes (34): ACBD5, ANKRD36C, CAV1, CFLAR, CTXN1, DDX51, DNASE1L1, E2F5, EDC3, GH2, HEMK2, KRIT1, LRRC36, MKLN1, OBSL1, PDP1, PMEL, PNRC1, PYM1, RNF224, SMCO4, SOX15, SP6, TJP1, TLCD1, TRPV2, UBA52, USP46, USP49, UVRAG, WASHC2C, WDR12, XPNPEP3, ZNF782

Column: 41419_2025_7562_MOESM1_ESM.docx-131-MLN
Genes (35): ACBD5, ANKRD36C, CAV1, CFLAR, CTXN1, DDX51, DNASE1L1, E2F5, EDC3, GH2, HEMK2, KRIT1, LRRC36, MKLN1, OBSL1, PDP1, PMEL, PNRC1, PYM1, RNF224, SCO2, SMCO4, SOX15, SP6, TJP1, TLCD1, TRPV2, UBA52, USP46, USP49, UVRAG, WASHC2C, WDR12, XPNPEP3, ZNF782

Column: 41419_2025_7562_MOESM1_ESM.docx-132-ENSG00000185811
Genes (32): BIRC3, CLK1, DYNC1LI2, EXOC3L1, FAM199X, HES3, ITPRIPL1, KIAA1671, MBD6, MEF2A, METTL3, MRTFA, MSRA, PBXIP1, PDE4C, PDSS1, RAD51D, RIPK2, RNASEL, RRAD, SLC2A4, SLC35A3, SMURF1, SOX18, SRRM1, STX4, TMEM52, TRAPPC11, TSN, XRCC2, ZNF12, ZNF280D

Column: 41419_2025_7562_MOESM1_ESM.docx-132-IKZF1
Genes (32): BIRC3, CLK1, DYNC1LI2, EXOC3L1, FAM199X, HES3, ITPRIPL1, KIAA1671, LRFN1, MBD6, MEF2A, MRTFA, MSRA, PBXIP1, PDE4C, PDSS1, RAD51D, RIPK2, RNASEL, RRAD, SLC2A4, SLC35A3, SMURF1, SOX18, SRRM1, STX4, TMEM52, TRAPPC11, TSN, XRCC2, ZNF12, ZNF280D

Column: 41419_2025_7562_MOESM1_ESM.docx-133-ENSG00000010319; 41419_2025_7562_MOESM1_ESM.docx-133-SEMA3G
Genes (41): ABCA3, AGO3, ALAD, ARGLU1, ATXN7L2, BROX, CTDP1, DLG2, E2F8, EIF2B3, ETV4, FAM229A, FTL, GPRASP2, GTPBP8, HNRNPDL, IDUA, KCNQ4, KIF27, LCORL, MRRF, MSH6, NF1, PAK4, PPHLN1, RAB11FIP5, S100P, SEC31B, SF1, SFT2D3, SKIC2, SKOR1, SLC39A5, SLC45A4, TSEN2, TXLNG, VAMP4, WDR76, YEATS4, ZMIZ1, ZNF761

Column: 41419_2025_7562_MOESM1_ESM.docx-134-ENSG00000112592; 41419_2025_7562_MOESM1_ESM.docx-134-TBP
Genes (26): C12orf43, CHRDL2, COPB2, DBNL, ERBB3, FAM3A, IRAK4, IZUMO4, KLK1, MANSC1, MAP3K10, MKNK2, MTERF2, OSER1, PHRF1, POLG, PPP1R26, RIOK1, SLC25A28, SLC2A6, SYCP2, THRSP, TZMP1, UBE3C, WDR86, ZC3H18

Column: 41419_2025_7562_MOESM1_ESM.docx-135-ENSG00000184224
Genes (30): ACP6, ADPGK, BAIAP2L2, CASP2, CBX1, CDC50A, DSTN, FASTKD5, GALNT6, GNAL, HIVEP3, LRRN2, MON1A, PEX16, PKM, RNFT2, S100A5, SAMHD1, SMIM20, SPAG17, SVIP, SYT7, TBC1D22A, TTLL1, VIPR1, VPS4A, ZCCHC24, ZFP69, ZNF487, ZNF592

Column: 41419_2025_7562_MOESM1_ESM.docx-135-C11orf72
Genes (28): ACP6, ADPGK, BAIAP2L2, CASP2, CBX1, CDC50A, DSTN, FASTKD5, GALNT6, GNAL, HIVEP3, LRRN2, MON1A, PKM, RNFT2, S100A5, SAMHD1, SMIM20, SPAG17, SVIP, SYT7, TBC1D22A, TTLL1, VIPR1, VPS4A, ZCCHC24, ZFP69, ZNF487

Column: 41419_2025_7562_MOESM1_ESM.docx-136-ENSG00000177984; 41419_2025_7562_MOESM1_ESM.docx-136-LCN15
Genes (34): ACER2, AFAP1, AMMECR1, CBR3, CEP44, CPED1, CPLX4, DR1, DRAXIN, EXD1, FCHO2, KDM7A, MEGF8, NATD1, NKAP, NKIRAS2, NRXN2, OTULIN, PASK, POU6F1, QNG1, RAPGEF6, RCN3, RELT, RNF114, RPP30, SLC35A4, SNX2, TBXAS1, THRB, TMEM198, TNFRSF10B, TUBGCP4, ZNF45

Column: 41419_2025_7562_MOESM1_ESM.docx-137-ENSG00000101132
Genes (33): ATN1, BLM, CEBPG, COPS8, COQ8A, CRAT, DDX17, DLGAP5, DSG2, EFHC1, ITPA, MAGI3, MEIS2, NEDD4, NFKBIZ, NPIPB2, NT5C, NTF4, PERP, PPM1A, PRICKLE4, RAB28, RBM12, REPIN1, RNF6, SMIM14, STAG3, TBC1D15, TMEM144, TXN2, XPO4, ZNF44, ZNF526

Column: 41419_2025_7562_MOESM1_ESM.docx-137-PFDN4
Genes (32): ATN1, BLM, CEBPG, COPS8, COQ8A, CRAT, DDX17, DLGAP5, DSG2, EFHC1, ITPA, MAGI3, MEIS2, NEDD4, NFKBIZ, NT5C, NTF4, PERP, PPM1A, PRICKLE4, RAB28, RBM12, REPIN1, RNF6, SMIM14, STAG3, TBC1D15, TMEM144, TXN2, XPO4, ZNF44, ZNF526

Column: 41419_2025_7562_MOESM1_ESM.docx-138-ENSG00000054148; 41419_2025_7562_MOESM1_ESM.docx-138-PHPT1
Genes (27): AQP1, ARHGEF6, ARL3, BSN, CDKN2D, CPEB2, ERAP2, EYA3, FAM187B, IGDCC3, IL17RA, LYPLAL1, NOL8, NUP62, OTUD4, POLA1, RBL1, RHBDF1, RNF4, RPAIN, SPATA2L, TIMM21, TMEM214, ZCCHC4, ZFP69B, ZNF17, ZNF33B

Column: 41419_2025_7562_MOESM1_ESM.docx-139-ENSG00000264107
Genes (31): AHCTF1, ATP5MF-PTCD1, BTK, CCDC102B, CDHR4, CLPB, COA7, CPSF2, EOGT, EPRS1, FAM184A, FYTTD1, H1-4, HUWE1, IGBP1C, KIT, LZTS3, MEST, MRPS30, NGRN, RAB33A, SAXO4, SCAP, SESN2, SQSTM1, TEKT2, TMEM106C, TMEM219, YIPF1, ZNF391, ZRANB3

Column: 41419_2025_7562_MOESM1_ESM.docx-139-RP11-848P1_5
Genes (29): AHCTF1, ATP5MF-PTCD1, BTK, CCDC102B, CDHR4, CLPB, COA7, CPSF2, EOGT, EPRS1, FAM184A, FYTTD1, H1-4, HUWE1, KIT, MEST, MRPS30, NGRN, RAB33A, SAXO4, SCAP, SESN2, SQSTM1, TEKT2, TMEM106C, TMEM219, YIPF1, ZNF391, ZRANB3

Column: 41419_2025_7562_MOESM1_ESM.docx-140-ENSG00000141026
Genes (30): ABCC8, AP3M2, CCL25, CFAP45, DNAAF6, EPB41L4B, FRS3, GALNT2, GPR37L1, HINFP, HSD17B7, MCRIP1, NPB, PDCD4, PDHX, PI4K2B, PLXDC1, RAC1, RGS2, SFXN4, SLC25A41, SLC29A2, SPAG5, SRRM2, STMN3, TBC1D9B, TSPAN10, YME1L1, YPEL1, ZNF521

Column: 41419_2025_7562_MOESM1_ESM.docx-140-MED9
Genes (31): ABCC8, AP3M2, CCL25, CFAP45, DNAAF6, EPB41L4B, FRS3, GALNT2, GPR37L1, HINFP, HSD17B7, MCRIP1, NPB, PDCD4, PDHX, PI4K2B, PLXDC1, RAC1, RGS2, SFXN4, SLC25A41, SLC29A2, SPAG5, SRRM2, STMN3, TBC1D9B, TSPAN10, YME1L1, YPEL1, ZNF521, ZNF747

Column: 41419_2025_7562_MOESM1_ESM.docx-141-ENSG00000187010; 41419_2025_7562_MOESM1_ESM.docx-141-RHD
Genes (27): ABCC1, ACOT9, ADRA1D, CAPRIN1, CCDC116, CCDC81, CCNG2, CNN1, FAM219B, FRS2, HDLBP, HYAL3, LYPLA1, MAP1LC3B, NCOR2, NDUFAF1, NMT2, PEX11G, PHLDB3, POU2F2, PPP2R3B, SERPINB1, SLC22A5, TMEM184A, TRIM56, TRPA1, ZNF573

Column: 41419_2025_7562_MOESM1_ESM.docx-142-ENSG00000243649
Genes (34): ADGRE5, ADTRP, AP3D1, CCDC167, CHFR, CIB2, CTSF, DNAJC17, ERAP1, GDE1, GLRX, GLUD2, GPR137, GTF3C1, H2BC10, H4C13, MRPL55, MYLK2, PADI1, PHC3, PIGK, RPL36, SCARF1, SH2D2A, SLC10A3, SOCS4, TMOD4, TNFSF12, TNKS, UBE2J2, UBE2O, UBQLN1, UFL1, VPS35L

Column: 41419_2025_7562_MOESM1_ESM.docx-142-CFB
Genes (32): ADTRP, AP3D1, CCDC167, CHFR, CIB2, CTSF, DNAJC17, ERAP1, GDE1, GLRX, GLUD2, GPR137, GTF3C1, H4C13, MRPL55, MYLK2, PADI1, PHC3, PIGK, RPL36, SCARF1, SH2D2A, SLC10A3, SOCS4, TMOD4, TNFSF12, TNKS, UBE2J2, UBE2O, UBQLN1, UFL1, VPS35L

Column: 41419_2025_7562_MOESM1_ESM.docx-143-ENSG00000206113
Genes (31): ACTN3, ADAT3, ADGRB2, APOBEC2, BBOF1, CAPS2, CARS2, CENPS, COMT, DDB2, DRC9, DUOX1, EPB41L5, GPR61, H4C6, KAT2A, KLHDC8A, KLHL24, LAMP2, METTL1, MUS81, NAGS, NBEAL1, PCDHGA2, PFN4, PHB1, PIGN, PSMC6, SPEG, TNS2, UAP1L1

Column: 41419_2025_7562_MOESM1_ESM.docx-143-RP11-503N18_1
Genes (30): ACTN3, ADAT3, ADGRB2, APOBEC2, BBOF1, CAPS2, CARS2, COMT, DDB2, DRC9, DUOX1, EPB41L5, GPR61, H4C6, KAT2A, KLHDC8A, KLHL24, LAMP2, METTL1, MUS81, NAGS, NBEAL1, PCDHGA2, PFN4, PHB1, PIGN, PSMC6, SPEG, TNS2, UAP1L1

Column: 41419_2025_7562_MOESM1_ESM.docx-144-ENSG00000269091; 41419_2025_7562_MOESM1_ESM.docx-144-CTD-2126E3_3
Genes (33): ACTR10, ADCY4, ALPK1, ARFGAP1, C1GALT1, CARD19, DDAH2, DEPTOR, DNAJC4, DYRK1A, FBXL13, FERMT3, FGF7, FRMD8, GNG13, HAAO, LAMTOR5, MRC2, NFIB, PALS1, SENP3, SGO2, SLF2, SNX19, SPACA5, STARD10, TMEM258, TSPAN18, UBE2D3, VCPKMT, WBP2, YBX1, ZFP82

Column: 41419_2025_7562_MOESM1_ESM.docx-145-ENSG00000224356; 41419_2025_7562_MOESM1_ESM.docx-145-RP11-151A6_4
Genes (27): ACTR1B, C12orf60, CTSA, CYP11A1, DDX11, DHFR2, KLHL27, MAP1A, MASTL, NCAPH, PLD4, PMM1, POLDIP2, POLR1A, QKI, RCC2, REXO2, RHOB, S100A6, SATB2, SERINC4, TARM1, TEDC1, TEX30, VMA22, VPS37B, ZNF236

Column: 41419_2025_7562_MOESM1_ESM.docx-147-ENSG00000243687
Genes (33): AMPD2, ANKRD13D, APPBP2, ATMIN, B9D2, BORCS5, CHCHD3, DROSHA, FCHSD2, HCST, IGDCC4, INO80D, IP6K2, JTB, NAPEPLD, NEK4, NRBP1, PPM1N, PPP1R16B, PRR7, PSMA3, ROBO3, SAP30, SMARCA5, SOWAHA, SSBP4, STON1-GTF2A1L, TAF5, TEX261, TMEM95, TSLIG3B, UBL7, WDR48

Column: 41419_2025_7562_MOESM1_ESM.docx-147-RP11-432B6_1
Genes (32): AMPD2, ANKRD13D, APPBP2, ATMIN, B9D2, BORCS5, CHCHD3, DROSHA, FCHSD2, HCST, IGDCC4, INO80D, IP6K2, JTB, NAPEPLD, NEK4, NRBP1, PPM1N, PPP1R16B, PRR7, PSMA3, RFLNA, SAP30, SMARCA5, SOWAHA, SSBP4, TAF5, TEX261, TMEM95, TSLIG3B, UBL7, WDR48

Column: 41419_2025_7562_MOESM1_ESM.docx-148-ENSG00000229694
Genes (32): ACAT2, ADGRG5, ADGRL1, CCDC59, CD58, CDCA2, DAGLA, FBXL4, FTCDNL1, HAUS8, HNMT, IL32, KCNH1, MDM4, MED30, MRPL48, MTMR10, NLRP6, NUP42, PGPEP1, POC1A, RAB5B, RARS2, SNX3, TECR, TMCO6, TMEM38A, TMUB2, TPI1, TRAF6, ZNF197, ZNFX1

Column: 41419_2025_7562_MOESM1_ESM.docx-148-RP11-305L7_6
Genes (33): ACAT2, ADGRG5, ADGRL1, ARHGAP11B, CCDC59, CD58, CDCA2, DAGLA, FBXL4, FTCDNL1, HAUS8, HNMT, IL32, KCNH1, MDM4, MED30, MRPL48, MTMR10, NLRP6, NUP42, PGPEP1, POC1A, RAB5B, RARS2, SNX3, TECR, TMCO6, TMEM38A, TMUB2, TPI1, TRAF6, ZNF197, ZNFX1

Column: 41419_2025_7562_MOESM1_ESM.docx-149-ENSG00000253328; 41419_2025_7562_MOESM1_ESM.docx-149-SUMO2P19
Genes (34): B3GALT6, B4GALT1, BAAT, C1orf122, CHMP2B, CHRNB1, CIAO2B, DGLUCY, DLD, ELOVL1, FAM13A, FOXJ1, FZD2, GNG3, GPD2, HAUS5, IGSF8, IQGAP2, MCFD2, MLANA, MLYCD, MMGT1, PPP1CC, R3HDM2, RNMT, RPS5, SEPHS2, SERPINI1, SPTY2D1, TGOLN2, TRAF2, TRIM62, TRMT112, UCKL1

Column: 41419_2025_7562_MOESM1_ESM.docx-150-ENSG00000213347
Genes (32): ACKR5, ANKLE1, ATP6V0E2, BLTP1, BRICD5, CACNA1F, CLASP1, COL1A2, DOC2A, ECI1, GGA3, GIMAP8, ITM2B, IWS1, KIAA1143, LSS, MBTPS1, MIIP, PFKFB3, PIEZO1, PPFIA1, PWP1, RBM10, RNASEH1, SETDB1, SMIM12, SURF1, TXNDC15, USP4, WDFY2, ZNF687, ZNF883

Column: 41419_2025_7562_MOESM1_ESM.docx-150-MXD3
Genes (33): ACKR5, ANKLE1, ATP6V0E2, BLTP1, BRICD5, CACNA1F, CLASP1, COL1A2, DOC2A, ECI1, GGA3, GIMAP8, ITM2B, IWS1, KIAA1143, LSS, MBTPS1, MIIP, PFKFB3, PIEZO1, PPFIA1, PSMA2, PWP1, RBM10, RNASEH1, SETDB1, SMIM12, SURF1, TXNDC15, USP4, WDFY2, ZNF687, ZNF883

Column: 41419_2025_7562_MOESM1_ESM.docx-151-ENSG00000254373; 41419_2025_7562_MOESM1_ESM.docx-151-RP11-34P1_2
Genes (27): BCO2, CASP10, CEP72, CLINT1, CNTN2, HMGCS1, LRRC71, LYAR, LYRM7, MCM3AP, MED24, MLST8, MTMR6, NAB2, NFATC3, NLK, NPRL3, ODC1, PLPP6, SETD9, SPG7, SZRD1, TCERG1, TSGA10IP, TTI1, TUBG1, WDR82

Column: 41419_2025_7562_MOESM1_ESM.docx-152-ENSG00000186162
Genes (26): ANK3, C1orf53, CCR10, CERCAM, DLST, DNAAF19, DRC4, ELANE, ENO1, FKBP2, FOXJ2, GAD1, GRHL3, GSTM4, HCLS1, LAMA5, LYN, NAALADL1, PMF1, RPIA, SCAMP2, STK36, TAP2, TCEA3, TMPPE, XYLT2

Column: 41419_2025_7562_MOESM1_ESM.docx-152-CIDECP
Genes (26): ANK3, C1orf53, CCR10, CERCAM, DLST, DNAAF19, DRC4, ELANE, ENO1, FKBP2, FOXJ2, GAD1, GRHL3, GSTM4, HCLS1, HOMEZ, LAMA5, LYN, NAALADL1, PMF1, SCAMP2, STK36, TAP2, TCEA3, TMPPE, XYLT2

Column: 41419_2025_7562_MOESM1_ESM.docx-154-ENSG00000069966
Genes (28): AATF, ACTB, BEST2, CCDC134, CIAO3, CNP, COG7, EGLN3, FANCL, FTSJ3, GADD45G, H4C9, MKNK1, MMS22L, NFKB1, NPAS2, OXA1L, PGK1, PPP4R3B, PROC, QSOX1, SNUPN, SORD, TDRKH, TMX2, UBA7, ZCCHC7, ZNF205

Column: 41419_2025_7562_MOESM1_ESM.docx-154-GNB5
Genes (27): AATF, ACTB, CCDC134, CIAO3, CNP, COG7, EGLN3, FANCL, FTSJ3, GADD45G, H4C9, MKNK1, MMS22L, NFKB1, NPAS2, OXA1L, PGK1, PPP4R3B, PROC, QSOX1, SNUPN, SORD, TDRKH, TMX2, UBA7, ZCCHC7, ZNF205

Column: 41419_2025_7562_MOESM1_ESM.docx-155-ENSG00000156253
Genes (32): AGFG2, ARGFX, ATF6, CDC40, CGB3, CHST12, COX6B2, CYP20A1, HSPH1, IREB2, KMT2B, KRABD5, LNPEP, MRPS18B, NAPB, NAV2, NRIP3, PALM, PTAFR, PYCR3, RHBDD3, RPS6KC1, SCLY, SLC25A5, STAT3, TAF2, TMEM126A, TMT1A, TRAK2, ZBTB10, ZNF697, ZNF821

Column: 41419_2025_7562_MOESM1_ESM.docx-155-RWDD2B
Genes (31): AGFG2, ARGFX, ATF6, CDC40, CHST12, COX6B2, CYP20A1, HSPH1, IREB2, KMT2B, KRABD5, LNPEP, MRPS18B, NAPB, NAV2, NRIP3, PALM, PTAFR, PYCR3, RHBDD3, RPS6KC1, SCLY, SLC25A5, STAT3, TAF2, TMEM126A, TMT1A, TRAK2, ZBTB10, ZNF697, ZNF821

Column: 41419_2025_7562_MOESM1_ESM.docx-156-ENSG00000025156
Genes (33): ANKRD33, ATP6V0D1, BCL2L2-PABPN1, CHURC1-FNTB, COMMD6, DNAJB1, EHD1, EIF3M, EPAS1, ERCC3, FKTN, HDAC6, HNRNPH3, IL17C, KCTD2, MAP3K8, NDUFA2, NFATC2IP, RASAL3, RPS7, SENP8, SPATA25, SPO11, SREBF1, SRL, STEAP1B, TMEM107, TMEM235, TOP6BL, TRIO, UBE2R2, ZBED6, ZNF317

Column: 41419_2025_7562_MOESM1_ESM.docx-156-HSF2
Genes (29): ANKRD33, ATP6V0D1, COMMD6, DNAJB1, EHD1, EIF3M, EPAS1, ERCC3, FKTN, HDAC6, HNRNPH3, IL17C, KCTD2, MAP3K8, NDUFA2, NFATC2IP, RASAL3, RPS7, SENP8, SPATA25, SPO11, SRL, STEAP1B, TMEM107, TMEM235, TOP6BL, TRIO, UBE2R2, ZBED6

Column: 41419_2025_7562_MOESM1_ESM.docx-158-ENSG00000137337
Genes (37): BTBD10, CEP192, CEP85L, CLYBL, CRADD, CUL4B, DUSP28, EIF2AK3, EPHB4, FCER1G, FLYWCH1, HIPK3, IDH1, IFI35, KCNQ1, KDELR1, MOAP1, NOSIP, NUDT12, OSGEPL1, PIM2, RAB13, RAB8A, RANGRF, RSL1D1, SERINC5, SH2B3, SMIM10L1, ST8SIA6, STMN1, TPM1, TYW2, UEVLD, XTBD1, ZNF146, ZNF566, ZNF648

Column: 41419_2025_7562_MOESM1_ESM.docx-158-MDC1
Genes (36): BTBD10, CEP192, CEP85L, CLYBL, CRADD, CUL4B, DUSP28, EIF2AK3, EPHB4, FCER1G, FLYWCH1, HIPK3, IDH1, IFI35, KCNQ1, KDELR1, MOAP1, NOSIP, NUDT12, OSGEPL1, PIM2, RAB13, RAB8A, RANGRF, RSL1D1, SERINC5, SH2B3, ST8SIA6, STMN1, TPM1, TYW2, UEVLD, XTBD1, ZNF146, ZNF566, ZNF648

Column: 41419_2025_7562_MOESM1_ESM.docx-159-ENSG00000138279_ENSG00000248682
Genes (29): AIG1, ANKZF1, BMS1, CALCB, CAPZB, CCR1, CES2, CILK1, CPLANE2, DCUN1D5, DIAPH1, GIT1, GSK3A, LEKR1, MOB1A, NAA25, NPAS4, PDGFA, POLR2B, RALA, RALBP1, SMTN, SRPK1, STAM, SYNE4, TRMT10C, TTC16, UBFD1, UTP14A

Column: 41419_2025_7562_MOESM1_ESM.docx-159-ANXA7_ARHGAP22-_IT1
Genes (30): AIG1, ANKZF1, BMS1, CALCB, CAPZB, CCR1, CES2, CILK1, CPLANE2, DCUN1D5, DIAPH1, GIT1, GSK3A, LEKR1, MOB1A, NAA25, NPAS4, PDGFA, POLR2B, RALA, RALBP1, SMTN, SRPK1, STAM, SYNE4, TMEM247, TRMT10C, TTC16, UBFD1, UTP14A

Column: 41419_2025_7562_MOESM1_ESM.docx-160-ENSG00000250067; 41419_2025_7562_MOESM1_ESM.docx-160-YJEFN3
Genes (29): ABL1, ALDH9A1, BCAM, C2orf92, CDC42SE1, CENPT, CETN2, CKAP4, COL20A1, DNAJC22, FRK, GNAI3, H2AC14, HSD17B6, LRRC47, METTL8, NFKBIA, NSMCE4A, PRIM1, SAFB2, SDHAF4, SKP1, SNRPE, SS18L1, TOR2A, UNC119B, USPL1, WDR97, ZBTB18

Column: 41419_2025_7562_MOESM1_ESM.docx-161-ENSG00000147853; 41419_2025_7562_MOESM1_ESM.docx-161-AK3
Genes (26): ADISSP, AGTRAP, BAZ2B, BRSK1, CAPZA2, CEP120, DDX27, ETHE1, FXYD2, GK, GPR155, HSPB7, MAD2L2, MIF, MTRFR, P2RX2, PANK4, PIK3R2, PMVK, SHLD2, SLC4A1, SMIM1, TMEM50B, TRIM50, TRPT1, ZNF593

Column: 41419_2025_7562_MOESM1_ESM.docx-162-ENSG00000132465; 41419_2025_7562_MOESM1_ESM.docx-162-IGJ
Genes (27): ARTN, ASNS, CCDC126, CHD1, DACT3, DCAF15, DRG2, DUOXA1, ECSIT, H4C8, HBZ, IKBKE, IL27, ITPKC, MORN2, NPEPPS, PIAS4, RAB37, RAD52, RBM14, RHBDF2, SACK1E, SDHA, ST7, TM9SF1, TMEM134, ZNF274

Column: 41419_2025_7562_MOESM1_ESM.docx-163-ENSG00000136448
Genes (37): ASAH2B, BBS5, C1QTNF4, CCDC50, CERS4, CHCHD2, CYB5R1, ELP1, EMC3, G3BP2, ICAM3, IRF1, KDM5A, LBR, MARF1, MRE11, MRPS27, NUDT5, ORC3, PHACTR4, PHAF1, PHYHD1, PKDREJ, PMF1-BGLAP, PRR15L, PRRG1, PTRHD1, RRP15, SDF4, SLC41A1, TLCD4-RWDD3, TSNAX, UPK2, UQCRB, ZNF189, ZNF267, ZSCAN30

Column: 41419_2025_7562_MOESM1_ESM.docx-163-NMT1
Genes (35): ASAH2B, BBS5, C1QTNF4, CCDC50, CERS4, CHCHD2, CYB5R1, ELP1, EMC3, G3BP2, ICAM3, IRF1, KDM5A, LBR, MARF1, MRE11, MRPS27, NUDT5, ORC3, PHACTR4, PHAF1, PHYHD1, PKDREJ, PMF1-BGLAP, PRR15L, PRRG1, PTRHD1, RRP15, SDF4, SLC41A1, UPK2, UQCRB, ZNF189, ZNF267, ZSCAN30

Column: 41419_2025_7562_MOESM1_ESM.docx-164-ENSG00000100079; 41419_2025_7562_MOESM1_ESM.docx-164-LGALS2
Genes (31): AIF1, ARHGAP4, CSTF2T, FAM43A, GALM, GRIN1, H2AC25, HECTD4, HEXD, IDH2, JMJD7, MCHR1, MGRN1, MRPL54, MZT2B, PINLYP, SEPSECS, SEPTIN11, SF3B2, SIT1, SKAP2, SLC22A14, SLC43A2, SLURP1, SPICE1, SYK, TBC1D2, TMEM101, TREX1, ZNF22, ZZZ3

Column: 41419_2025_7562_MOESM1_ESM.docx-165-ENSG00000253958; 41419_2025_7562_MOESM1_ESM.docx-165-CLDN23
Genes (32): ANAPC7, CARNS1, CDK20, CLTC, DCDC1, ERV3-1, FBXW9, HMMR, HOMER2, LMTK1, LONP2, MAMDC4, MAP3K2, MATR3, MET, MRPL13, MRPS35, NHLRC4, PDGFRB, RABGGTB, RNF157, SLC25A44, SPTBN1, SREK1IP1, SRSF3, SYNGR4, TACC1, TAF1C, THAP11, UPF1, ZNF320, ZNF771

Column: 41419_2025_7562_MOESM1_ESM.docx-166-ENSG00000189030
Genes (29): ABCD4, AK1, AKIP1, AP2S1, CCAR2, CCDC169-SOHLH2, CDC37L1, CFAP119, CIZ1, CNTROB, CRNKL1, DYNC2I2, FKRP, GRB2, HNRNPR, ISY1-RAB43, KIFAP3, KPNA2, KYAT3, MAN1A1, NEDD8, PELI3, PPEF1, SAMD1, SLC24A1, SPAG7, SPMAP2L, TMOD1, TTC5

Column: 41419_2025_7562_MOESM1_ESM.docx-166-VHLL
Genes (27): ABCD4, AKIP1, AP2S1, CCAR2, CDC37L1, CFAP119, CIZ1, CNTROB, CRNKL1, DYNC2I2, FKRP, GRB2, HNRNPR, ISY1-RAB43, KIFAP3, KPNA2, KYAT3, MAN1A1, NEDD8, PELI3, PPEF1, SAMD1, SLC24A1, SPAG7, SPMAP2L, TMOD1, TTC5

Column: 41419_2025_7562_MOESM1_ESM.docx-167-ENSG00000250948
Genes (35): ASTN2, ATG14, BNIP1, C1QBP, CCDC127, CDKN1C, DCAF13, DENND2C, DNAJB14, FBXO46, H2AC17, H2BC15, HTD2, KIF26B, MCM3, MYL11, MYO3B, PCCB, PROCA1, RHOT2, RPF1, RPGR, SEC24B, SPACA3, SYT11, TBX19, TEX22, TNIP1, TP53INP2, TYROBP, WDR88, YARS2, ZFP36, ZNF524, ZWILCH

Column: 41419_2025_7562_MOESM1_ESM.docx-167-RP11-1079K10_2
Genes (35): ASTN2, ATG14, BNIP1, C1QBP, CCDC127, CDKN1C, DCAF13, DENND2C, DNAJB14, FBXO46, H2AC17, H2BC15, KIF26B, MCM3, MYL11, MYO3B, PCCB, PROCA1, RHOT2, RPF1, RPGR, RPP14, SEC24B, SPACA3, SYT11, TBX19, TEX22, TNIP1, TP53INP2, TYROBP, WDR88, YARS2, ZFP36, ZNF524, ZWILCH

Column: 41419_2025_7562_MOESM1_ESM.docx-168-ENSG00000160072
Genes (27): ANKRD65, AP2A2, AP4M1, BRAF, C1orf56, CHMP1B, CLSTN3, DENND2A, DHDH, GVQW3, H2BC8, HDAC4, HEATR5A, MRPL2, PARP4, PPP6R1, RIOK2, RPS19BP1, RRAS2, RTEL1, SENP7, SETD1A, TIMM17A, TIRAP, TTC39A, UMPS, ZNF543

Column: 41419_2025_7562_MOESM1_ESM.docx-169-ENSG00000051382
Genes (33): ACOX3, CCDC82, CD248, CD59, CDIN1, DAPK3, DESI1, DNAI2, DPYSL2, ENTPD5, EPM2AIP1, FAM117B, FAM217B, FBXO22, HSP90B1, ICAM4, NDFIP1, NOCT, NT5C1A, OTUD6B, P4HA2, PDIA3, PTOV1, RBKS, RUNDC1, SCNN1A, TTYH2, UNK, XRRA1, ZBTB34, ZBTB35, ZC3H10, ZNF425

Column: 41419_2025_7562_MOESM1_ESM.docx-169-PIK3CB
Genes (32): ACOX3, CCDC82, CD248, CD59, CDIN1, DAPK3, DESI1, DNAI2, DPYSL2, ENTPD5, EPM2AIP1, FAM117B, FAM217B, FBXO22, HSP90B1, ICAM4, NDFIP1, NOCT, NT5C1A, OTUD6B, P4HA2, PDIA3, PTOV1, RBKS, SCNN1A, TTYH2, UNK, XRRA1, ZBTB34, ZBTB35, ZC3H10, ZNF425

Column: 41419_2025_7562_MOESM1_ESM.docx-170-ENSG00000259623
Genes (28): BCAR3, CCDC18, CDC26, CTSV, EVPL, GPALPP1, HORMAD1, LYPD5, MORF4L2, MYO9A, NOC3L, PHF10, PPP2CA, RAB44, RBAK, RNASE13, SAXO5, SHISA7, SMARCA4, SPC24, SRSF4, SSU72, SYNJ2, TMEM150B, TULP1, UQCC3, ZNF268, ZNHIT2

Column: 41419_2025_7562_MOESM1_ESM.docx-170-RP11-156E6_1
Genes (26): BCAR3, CCDC18, CTSV, EVPL, GPALPP1, HORMAD1, LYPD5, MORF4L2, MYO9A, NOC3L, PHF10, PPP2CA, RAB44, RBAK, RNASE13, SAXO5, SHISA7, SMARCA4, SPC24, SRSF4, SSU72, SYNJ2, TULP1, UQCC3, ZNF268, ZNHIT2

Column: 41419_2025_7562_MOESM1_ESM.docx-172-ENSG00000205593
Genes (26): ANKHD1, CARS1, CLASRP, CPSF4, EMD, ERG28, GZF1, HARS2, LY6G6D, MYBL2, NOA1, OXNAD1, P2RX5, PGAM5, PGGHG, PHKA2, PTEN, RETSAT, REXO4, RPP40, SLC16A6, SLC5A2, SPMAP1, TEDC2, TLE3, ZNF551

Column: 41419_2025_7562_MOESM1_ESM.docx-172-DENND6B
Genes (27): ANKHD1, CARS1, CLASRP, CPSF4, EMD, ERG28, GZF1, HARS2, LY6G6D, MYBL2, NOA1, OXNAD1, P2RX5, PGAM5, PGGHG, PHKA2, PTEN, RETSAT, REXO4, RPP40, SLC16A6, SLC5A2, SPMAP1, TEDC2, TLE3, TUBB3, ZNF551

Column: 41419_2025_7562_MOESM1_ESM.docx-173-RPSA
Genes (27): ABCF1, ABHD13, APBA2, CABLES2, CD40, DCUN1D3, DNAJC16, DTX3, HEATR5B, HMCES, MICOS13, MMP23B, NDST2, NOL6, NUDT6, PIK3R2, PPP1CA, PSMB4, PSMD4, REEP2, SAMD13, SLC33A2, TDRD3, TEAD2, TTI2, ZFP30, ZNF253

Column: 41419_2025_7562_MOESM1_ESM.docx-174-ENSG00000240184
Genes (32): ACTR3C, ATF7IP, CFAP96, CRIP1, EFHB, ELOVL7, EMC2, GGA1, GPR176, KCNC3, LCLAT1, LRRC40, MEA1, NLGN2, NSL1, PDPR, PLEKHH2, POM121C, RCAN3, RIT1, RNF208, RNPC3, RPL18A, SC5D, SLC35G2, SLC5A6, SMARCD2, TMEM9B, TNK2, UTS2B, ZNF333, ZNF888

Column: 41419_2025_7562_MOESM1_ESM.docx-174-PCDHGC3
Genes (31): ACTR3C, CFAP96, CRIP1, EFHB, ELOVL7, EMC2, GGA1, GPR176, KCNC3, KLHL23, LRRC40, MEA1, NLGN2, NSL1, PDPR, PLEKHH2, POM121C, RCAN3, RIT1, RNF208, RNPC3, RPL18A, SC5D, SLC35G2, SLC5A6, SMARCD2, TMEM9B, TNK2, UTS2B, ZNF333, ZNF888

Column: 41419_2025_7562_MOESM1_ESM.docx-175-ENSG00000169016
Genes (26): ABHD10, ADCK2, CATSPERD, CCDC106, CD63, CDAN1, CRYBG3, DDX18, EFR3B, FANCA, HAUS3, IKBIP, IPMK, LMOD1, MLF1, NOP53, PPIH, PSMG2, RGS5, RMDN3, TMEM92, UQCRC1, WNK4, ZC3H11D, ZNF473, ZP1

Column: 41419_2025_7562_MOESM1_ESM.docx-175-E2F6
Genes (25): ABHD10, ADCK2, CATSPERD, CCDC106, CD63, CDAN1, CRYBG3, DDX18, EFR3B, FANCA, HAUS3, IKBIP, IPMK, LMOD1, NOP53, PPIH, PSMG2, RGS5, RMDN3, TMEM92, UQCRC1, WNK4, ZC3H11D, ZNF473, ZP1

Column: 41419_2025_7562_MOESM1_ESM.docx-176-ENSG00000169249; 41419_2025_7562_MOESM1_ESM.docx-176-ZRSR2
Genes (33): AEBP1, ALDH4A1, ANKRD34A, ARF1, ASPSCR1, ATP5MC3, ATP6V0A2, C9orf40, CDK5RAP2, CLCNKA, COASY, CPT1C, DGUOK, GPIHBP1, GPR4, ITGAL, LMBRD2, MSI1, MYDGF, NOL3, PANK2, PGGT1B, RSPH6A, SFXN5, SGSM3, SHPRH, SUCLG1, TAF7, TEF, TERF2, TMEM9, TRIP11, ZDHHC18

Column: 41419_2025_7562_MOESM1_ESM.docx-177-ENSG00000161036
Genes (32): ADSS2, ARHGAP28, CDC37, CXCL16, DNAAF5, DRC7, EIF4E, EXOC1, GDF15, GMIP, IP6K3, MAP3K7, MICA, MPZL3, NIT2, NPLOC4, OIP5, OTOP3, RNF169, RPAP2, RPAP3, SNTB2, SPPL3, TCHP, THAP9, TMEM187, UBE2Q1, UPK1A, USP9X, ZIK1, ZNF354B, ZNF623

Column: 41419_2025_7562_MOESM1_ESM.docx-177-LRWD1
Genes (30): ADSS2, ARHGAP28, CDC37, DNAAF5, DRC7, EIF4E, EXOC1, GDF15, GMIP, IP6K3, MICA, MPZL3, NIT2, NPLOC4, OIP5, OTOP3, RNF169, RPAP2, RPAP3, SNTB2, SPPL3, TCHP, THAP9, TMEM187, UBE2Q1, UPK1A, USP9X, ZIK1, ZNF354B, ZNF623

Column: 41419_2025_7562_MOESM1_ESM.docx-178-ENSG00000200816; 41419_2025_7562_MOESM1_ESM.docx-178-SNORA38
Genes (33): ACER3, AP5S1, CRTC2, DNAJA3, FAHD2A, FAM120A, FIBP, FRMD4A, HAUS1, HIBCH, LRPPRC, LSM8, MORN3, MRTO4, NRAS, NUCLEOLIN, NUP88, OGFOD2, PAIP1, PSMG1, PYGM, RIDA, RNF223, SHBG, SIN3B, SLC16A13, SLC31A2, SLC52A2, SYNPO2L, THAP5, THOC3, UBR4, ZMYND19

Column: 41419_2025_7562_MOESM1_ESM.docx-179-ENSG00000260589; 41419_2025_7562_MOESM1_ESM.docx-179-STAM-AS1
Genes (35): ABCA2, ALOX5, ANKIB1, ANKS3, CABP1, CCDC8, CEP70, CNBD2, CRIP3, DDX60L, DNAJB11, FDXR, G2E3, GABARAPL2, HROB, MAVS, NIPBL, OR2L13, PARPBP, PRMT3, RLN3, SANBR, SLC25A35, SNAP23, SPA17, SUV39H1, TEC, TGIF2-RAB5IF, TMSB10, TRIM33, TRIM66, UBR3, ZBTB1, ZNF100, ZNF530

Column: 41419_2025_7562_MOESM1_ESM.docx-180-ENSG00000099365; 41419_2025_7562_MOESM1_ESM.docx-180-STX1B
Genes (32): ATP5MK, CALU, CISD1, CWC22, ENTREP3, FAM185A, FCRLB, GALNT12, LCMT1, LY6G6C, MCM2, NOC4L, OFD1, PAFAH2, PAIP2, PAK1, PDXDC1, PKNOX1, POLR2H, PPP3CC, RAB42, SCN4B, SGO1, SLC2A13, SLC38A1, SNX27, THBD, TRIB3, TSSK2, VPS37C, ZDHHC14, ZNF569

Column: 41419_2025_7562_MOESM1_ESM.docx-181-ENSG00000214252
Genes (28): ADM, ARHGEF3, CDKL1, CDKL3, CELA1, CGRRF1, CLCN2, CPSF7, DHX32, DUSP22, GON7, H2BC6, MAFK, MBD5, MCRIP2, METAP1, MTSS2, MYPOP, NECTIN1, NIF3L1, NRIP1, PLPP2, PLXNA2, PTDSS2, TRIM14, TRIM37, VWDE, ZNF839

Column: 41419_2025_7562_MOESM1_ESM.docx-181-AZGP1P2
Genes (26): ADM, ARHGEF3, CDKL1, CDKL3, CELA1, CGRRF1, CLCN2, CPSF7, DHX32, DUSP22, GON7, MAFK, MBD5, MCRIP2, METAP1, MTSS2, MYPOP, NECTIN1, NIF3L1, NRIP1, PLPP2, PLXNA2, PTDSS2, TRIM14, TRIM37, VWDE

Column: 41419_2025_7562_MOESM1_ESM.docx-182-ILVBL
Genes (25): AMH, BRCC3, C10orf95, C3, CACNA2D2, CCDC86, CDK17, CRLF3, DTL, GOLGB1, GPER1, GTF2F2, HPF1, INCENP, MESP1, NR2F6, PRPF19, PRR19, RASGRP4, SDHAF3, SH3BP1, SLC25A40, SMYD2, TXLNA, UTP18

Column: 41419_2025_7562_MOESM1_ESM.docx-183-ENSG00000167470; 41419_2025_7562_MOESM1_ESM.docx-183-MIDN
Genes (33): AKR1E2, APIP, B3GALT4, B3GNT8, CCDC6, CNEP1R1, CXCR6, DPEP3, EWSR1, FBXL15, H4C3, IMMP2L, JMJD1C, KDM6B, MALSU1, NTN3, PABPC1, PPFIBP1, PSMD13, RBM14-RBM4, RIPK1, RPL36A, RRP7A, SPOUT1, STAP1, TXNDC16, UBTF, WWOX, XPA, ZEB1, ZFP64, ZNF14, ZSWIM9

Column: 41419_2025_7562_MOESM1_ESM.docx-184-ENSG00000227619
Genes (28): ACSBG2, ADAP2, ADGRF3, AQP3, CHMP4B, CNGA1, CRCP, DAP, DERA, E2F7, ERLIN2, ID3, IER5, LDB1, MAML3, NDUFC2-KCTD14, PON2, PPP1R21, PSEN1, PSME3, RAB1B, SAMM50, SIPA1L3, SMAGP, TSNAXIP1, TTC21A, ZBTB12, ZNF813

Column: 41419_2025_7562_MOESM1_ESM.docx-184-RP11-492E3_2
Genes (26): ACSBG2, ADGRF3, AQP3, CHMP4B, CNGA1, CRCP, DAP, DERA, E2F7, ERLIN2, ID3, IER5, LDB1, MAML3, PON2, PPP1R21, PSEN1, PSME3, RAB1B, SAMM50, SIPA1L3, SMAGP, TSNAXIP1, TTC21A, ZBTB12, ZNF813

Column: 41419_2025_7562_MOESM1_ESM.docx-185-ENSG00000271677
Genes (35): AKAP10, ALG11, ALPL, ATF3, AZGP1, BLOC1S2, CIPC, CLN3, CLPX, DIS3L, DPH5, ELF2, FBXW8, GAB1, GADD45B, GLCE, GORASP1, GPR148, HPS4, ITCH, LRRC73, MIER2, MIGA2, OAS3, PDCD7, PHF12, PLAUR, SH2D6, SNRNP40, SRC, TANK, TPD52L2, UNKL, ZNF468, ZNF582

Column: 41419_2025_7562_MOESM1_ESM.docx-185-RP1-274L7_3
Genes (34): AKAP10, ALG11, ALPL, ATF3, AZGP1, BLOC1S2, CIPC, CLN3, CLPX, DIS3L, DPH5, ELF2, FBXW8, GAB1, GADD45B, GLCE, GORASP1, GPR148, HPS4, ITCH, LRRC73, MIER2, MIGA2, OAS3, PDCD7, PHF12, PLAUR, SH2D6, SNRNP40, SRC, TANK, TPD52L2, UNKL, ZNF468

Column: 41419_2025_7562_MOESM1_ESM.docx-186-ENSG00000026025
Genes (26): ARL10, BIK, CDK2AP2, CENPM, CHEK2, COL12A1, FBXL2, FMN1, GIGYF2, GPKOW, MACC1, NOTCH2NLA, PCNX1, PLSCR3, RAG1, RNF146, SCUBE2, SFPQ, SH3GL1, SIRT6, SOS2, STX2, TM4SF19, TMEM121, TSEN15, ZFYVE26

Column: 41419_2025_7562_MOESM1_ESM.docx-187-ENSG00000196505; 41419_2025_7562_MOESM1_ESM.docx-187-GDAP2
Genes (30): ACAD11, ADAM17, ADORA2B, CD2AP, CMTM3, COQ8B, CPT1A, ERRFI1, EXOSC7, FBXL14, INF2, JUND, KCNK5, LATS1, LHFPL5, NANOS1, PLA2G2C, POLQ, POLR3D, RB1CC1, RETN, SIPA1, SLC50A1, SPOPL, TLE4, TMEM270, UPF3B, UQCC4, VHL, ZMPSTE24

Column: 41419_2025_7562_MOESM1_ESM.docx-188-ENSG00000261284; 41419_2025_7562_MOESM1_ESM.docx-188-RBM22P13
Genes (29): ABHD6, ANKRD37, CCDC137, CKAP5, COPG2, DESI2, EHD2, ENKD1, ERLEC1, ERVK3-1, ESR2, EZH2, GNPTG, HTR1D, IVD, LRFN1, LRRC37A, MRPS21, NUMB, PABIR1, POFUT3, RASA2, RNF185, SHC1, SLC25A19, THAP7, TMEM229B, TNNI2, UBE2J1

Column: 41419_2025_7562_MOESM1_ESM.docx-189-ENSG00000108021; 41419_2025_7562_MOESM1_ESM.docx-189-FAM208B
Genes (33): ARIH2, ARMC6, BTBD2, CD55, CIART, CTCF, DALRD3, DDAH1, DENND1C, INHBC, JPH4, LRRC8E, MCOLN2, NAGA, PALB2, PDZD9, PUF60, RAD54L, RALGPS1, RNF8, SAPCD1, SH2B2, SH3BGR, SLC12A9, SNAPC5, SON, SPATA4, STX7, TBK1, TRMT6, WDR70, ZBTB43, ZSWIM7

Column: 41419_2025_7562_MOESM1_ESM.docx-190-ENSG00000257303; 41419_2025_7562_MOESM1_ESM.docx-190-RP11-977G19_11
Genes (30): ADSS1, ALKBH2, AQP8, C5AR2, CBLC, CEBPZ, CENPU, CLASP2, DMAP1, EFEMP2, FBXO38, FNTB, GEMIN7, GJA9, HM13, IL17B, KIAA0513, MBD4, MYO1C, NIPSNAP2, PIK3R1, PPFIBP2, PRUNE1, RBPJ, SDHC, TCAF1, TM9SF4, TTC39B, YIPF7, ZSWIM3

Column: 41419_2025_7562_MOESM1_ESM.docx-191-ENSG00000265972
Genes (31): ANKRD13B, ARAP1, ARHGEF1, ATP2A2, BLOC1S4, BRAT1, C17orf67, CCL27, CD68, CLN5, CRTAP, CTNNBIP1, DLL3, EPS15L1, FAM3C, FBXO7, FOXO6, IDH3G, KAT6A, MAT2A, MOSPD3, NACC1, PAFAH1B2, PDIA5, PDIK1L, PPIL1, SLC25A51, SLC39A6, TFE3, UCP2, ZSCAN2

Column: 41419_2025_7562_MOESM1_ESM.docx-191-TXNIP
Genes (30): ANKRD13B, ARAP1, ARHGEF1, ATP2A2, BLOC1S4, BRAT1, C17orf67, CCL27, CD68, CLN5, CRTAP, CTNNBIP1, DLL3, EPS15L1, FAM3C, FBXO7, FOXO6, IDH3G, KAT6A, MAT2A, MOSPD3, NACC1, PAFAH1B2, PDIA5, PDIK1L, PPIL1, SLC39A6, TFE3, UCP2, ZSCAN2
